Gene lists read by software from the paper's tables and supplementary files (Rummagene). Names were converted to human gene symbols, whatever the organism studied; row order is not kept.

Genes (465): ACBD6, ACTL6A, AGO4, AHCY, AHCYL2, AHDC1, AHI1, ALDH18A1, ALG3, ALKBH2, ALKBH7, ALYREF, ANAPC11, ANKDD1A, ANKRD52, ANP32B, APEX1, ARHGAP12, ARHGEF10L, ARHGEF11, ARMC6, ATP2B4, ATP5MC1, ATP5MC2, ATP5ME, ATP5MG, ATP5MJ, ATP5PF, ATP5PO, BANF1, BICRAL, BMP8A, BOD1, BOD1L2, BTBD9, BTF3, BYSL, BZW2, C15orf61, C19orf53, C4orf46, C6orf89, CAMTA2, CBX7, CC2D1B, CCDC124, CCDC17, CCNL2, CCT3, CCT7, CCT8, CD320, CDCA4, CDKN3, CDT1, CELA2B, CELF6, CENPW, CERT1, CES4A, CFAP73, CGN, CHCHD2, CHCHD6, CHD5, CKS2, CLCN6, CLPP, CLSTN1, CLTA, CMSS1, CNBP, CNIH4, COPS9, COX16, COX4I1, COX5A, COX5B, COX6B1, COX7A2, COX7B, COX7C, COX8A, CPLANE2, CTC1, DCDC2B, DCTPP1, DDX39A, DGUOK, DNAAF9, DRC3, DYNC2I2, EBP, ECSIT, EDF1, EEF1B2, EEF1D, EEF1G, EIF2S2, EIF3F, EIF3M, EIF4EBP1, ELOB, ELOF1, ELP6, EMC1, ENDOG, ERAP1, ERH, ESYT2, EXOSC5, EZH1, FAU, FBL, FBXO9, FCHO2, FEN1, FLII, FOXJ2, FTSJ1, FUNDC2, GADD45GIP1, GAPDH, GAR1, GARRE1, GMPS, H1-10, H2AX, H2AZ1, HAUS7, HAX1, HINT1, HMGA1, HMGB3, HNRNPA1, HNRNPA1L2, HNRNPAB, HNRNPC, HNRNPL, HSD17B10, HSPD1, HSPE1, ICA1L, IGIP, ILF2, IMPG1, INSRR, JAGN1, JAK1, KARS1, KCNC3, KCTD7, KDELR1, KIAA0319L, KIF5A, KRTCAP2, KXD1, LDHB, LOC102724250, LRR1, LRRC71, LSM2, LSM3, LSM4, LSM6, LSM7, LTAP1, MAD2L1, MAP2K2, MAP3K12, MAZ, METTL26, MIF, MINK1, MIS18A, MIX23, MKNK1, MND1, MNMIP1, MPST, MROH1, MRPL11, MRPL12, MRPL14, MRPL15, MRPL23, MRPL3, MRPL36, MRPL4, MRPL47, MRPL51, MRPL52, MRPL54, MRPL58, MRPL9, MRPS12, MRPS2, MRPS24, MRPS34, MTMR3, MTSS1, MYO7A, MZT2A, MZT2B, NAA10, NABP2, NCBP2AS2, NDST2, NDUFA1, NDUFA11, NDUFA2, NDUFA3, NDUFA7, NDUFA8, NDUFAB1, NDUFAF8, NDUFB1, NDUFB10, NDUFB11, NDUFB7, NDUFB9, NDUFS5, NDUFS6, NEDD8, NHP2, NIF3L1, NME1, NME1-NME2, NME2, NME4, NOB1, NONO, NOP10, NOPCHAP1, NPM1, NPM3, NR2C2AP, NRBP2, NRCAM, NTHL1, NUBP2, NUDT1, NUDT5, NUTF2, NUTF2P4, NXT1, OCIAD2, ODC1, OST4, OSTC, PA2G4, PAFAH1B1, PAICS, PAM16, PARL, PCNA, PDSS1, PDZD11, PEAR1, PFDN2, PFDN4, PGM2L1, PHB1, PHB2, PHF5A, PHGDH, PIGY, PLEC, PLEKHG5, POLE3, POLR1H, POLR2A, POLR2H, POLR2I, POLR3K, POP7, PPIA, PPP1R14B, PQBP1, PRDM2, PRDX4, PRDX6, PRELID1, PRMT1, PSD2, PSMA7, PSMB4, PSMB5, PSMB7, PSMG1, PTRHD1, PTTG2, PYCR1, PYURF, R3HDM2, RAB33A, RAB5IF, RABEPK, RABGEF1, RAN, RANBP1, RBIS, RCOR2, RERE, RFC4, RIPK1, RNASEH2A, RNF113A, ROMO1, RPL10, RPL10A, RPL13, RPL14, RPL18, RPL19, RPL22L1, RPL24, RPL26L1, RPL27, RPL28, RPL29, RPL30, RPL31, RPL32, RPL34, RPL35, RPL35A, RPL36, RPL37, RPL37A, RPL38, RPL39, RPL41, RPL6, RPL7, RPL8, RPL9, RPLP0, RPLP1, RPS10, RPS14, RPS15, RPS15A, RPS16, RPS17, RPS18, RPS19, RPS21, RPS24, RPS25, RPS27, RPS27A, RPS29, RPS3, RPS3A, RPS4X, RPS5, RPS6, RPS7, RPS9, RRP9, RSRP1, RTRAF, RUVBL1, RUVBL2, S100PBP, SAAL1, SAC3D1, SAE1, SANBR, SET, SETSIP, SF3B5, SF3B6, SGK2, SHTN1, SIDT2, SIVA1, SKI, SLC25A5, SLC35E2B, SLIRP, SMG6, SMIM11, SMIM26, SMIM7, SMS, SNRNP25, SNRPA, SNRPB, SNRPB2, SNRPD1, SNRPD2, SNRPE, SNRPF, SNRPG, SPTBN1, SRCIN1, SRPRB, SRRM1, SRSF3, SSBP1, SSNA1, SSR2, SSR4, STAM2, STAT2, STOML2, SYNRG, SZT2, TALDO1, TBC1D9, TGIF2-RAB5IF, TGOLN2, TIMM10, TIMM13, TIMM17B, TIMM9, TKT, TMEM147, TMEM255A, TMEM258, TMEM97, TMSB15A, TMSB15B, TOM1L2, TOMM22, TOMM40, TOMM5, TOMM7, TPI1, TRAP1, TRAPPC5, TRIAP1, TRIM73, TRIR, TRMT112, TSSC4, TTC7A, TXN, U2AF1, UBA52, UBE2C, UBE2S, UBE2T, UBL5, UNG, UQCC3, UQCR11, UQCRFS1, UQCRQ, URGCP-MRPS24, UXT, VKORC1, VRK1, WDR74, WIPF2, WSB1, YARS2, ZBTB4, ZHX2, ZMYND19, ZNF219, ZNF32, ZNF787
Column: 13062_2018_223_MOESM2_ESM.xls-All_Patients_rna_seq_mav_diffex-Top_500_genes_based_on_adjusted_p-value_identified_as_differentially_expressed_by_limma
Caption: The top 500 genes with the smallest adjusted p-values are listed in Additional file **2**  Differential Expression Results. This spreadsheet contains the results of limma analysis on RNA-seq-MAV data. The data for the top 500 genes with smallest adjusted p-values are included. The columns indicate gene ID, log fold change, average expression of the gene, t-statistic, p-value, adjusted p-value, B-statistic and a column that indicates whether this gene has been found to be associated with neuroblastoma in literature. (XLS 110 kb)

Paper: PMC6889397
